Paper: PMC12131353
Gene lists read by software from the paper's tables and supplementary files (Rummagene). Names were converted to human gene symbols, whatever the organism studied; row order is not kept.

Column: 12014_2025_Article_9542.nxml-Table_3-Protein_name
Genes (17): ACTC1, ARF1, ARF3, CHMP6, CILP, COASY, COPG1, EFEMP1, F13B, HAGH, HBG2, HMCN2, PARVB, PIGR, TEX2, TFAM, VDAC1
